Source: Rummagene, which extracts columns of genes from supplementary tables. Genes are given as human symbols even where the study used another organism, and not in the table's order.

Genes (7): RPS15, RPS16, RPS17, RPS18, RPS19, RPS20, RPS21
Column: ACM2-17-145.nxml--Unnamed_0
Caption: ±2.5% or ±3% and ±5%, respectively, for both Co‐60 units and linear accelerators (see **Tables 2 and 3**)  Summary of the dosimetry quality audits of linear accelerators installed at nine different sites (Sn) from 1989 to 2015S1415S15S16S1710/15S18S1918S20S21S22

Paper: PMC5874894
